Gene lists read by software from the paper's tables and supplementary files (Rummagene). Names were converted to human gene symbols, whatever the organism studied; row order is not kept.

Genes (441): BRWD1 SUV39H1 SETDB1 SETMAR EHMT2 SCML2 ZBTB33 HMGB2 ZBTB38 ZFAT BRDT ALKBH3 CBX2 DNMT1 PRDM2 DAPK3 RCC1 EZH1 BRCA2 TOX MSH6 DNMT3B SENP3 CTBP1 HR BOD1 IKZF3 ZMYM3 TET2 BABAM1 TSSK6 MIS18BP1 SAP130 USP49 KANSL1 ANP32E ADNP RNF17 PRR14 AKAP1 TLK1 EP400 HIRIP3 TAF6 REV1 PKN1 RAG1 SMARCAL1 RNF20 DTX3L KDM4C ARID1A MBIP WDR5 MECP2 BRPF3 MTF2 PRKCD PHF19 APBB1 ZHX1 TNP1 CLNS1A ACTR2 TSPYL6 GATAD2B NFYB TAF4 SUZ12 TRIM27 ZGPAT EID1 YWHAE USP46 NAA60 GLYATL1 ASH1L CECR2 CUL1 SIN3B PRDM4 HDAC7 RSAD1 CHD3 DBF4B MCRS1 NCOR2 PES1 CHD1L FOXP2 HMGA2 ZHX3 MDM4 KAT2A PYGO1 MSL3 SET ANP32A HMGN1 MEN1 FOXA1 ELP1 PRMT8 AIRE BRD2 TOX2 JPT1 KDM6A SNAI2 PPARGC1A BAZ2A SMYD3 RPS6KA4 CDK5 ARID3B ZNF532 CHD4 PHIP HINFP MGMT ERCC6L NAP1L1 KMT2A HMGB3 PARP2 TFDP1 HDAC8 GATAD2A PRPF31 TAF10 ASF1B MOV10 BRCC3 GSE1 PHF20L1 PAF1 ASF1A USP21 USP7 RIOX2 PRR12 TDRD7 GATAD1 PIWIL4 KAT7 USP3 DOT1L HUWE1 SATB2 L3MBTL1 SFMBT2 NCOA7 CDK1 USP36 JADE2 RNF40 SUPT7L EXOSC5 XRCC1 MORF4L1 ELP3 RNF8 ZMYM5 SETD6 UNK HAT1 DHX30 ANP32B PRKCB ZNF541 GABRG1 DDB2 NSD3 FXR2 RSF1 DND1 MBD6 JADE3 KAT5 HDAC11 JDP2 NAT10 ATR CTCFL TOX3 RBX1 TBL1XR1 USP11 PRMT6 PRDM7 ALKBH1 RMI1 IFIT3 KDM2B SETD1B BAG6 CTR9 RNF2 CHMP1A HDAC3 ZMYND11 APOBEC3B SAP18 POGZ INO80B BRMS1 EHMT1 USP16 ARID5A RARA SUPT6H SPEN KDM4A A1CF BRPF1 ZNHIT1 CBX6 NCOA4 PHF2 RAD54B PCGF1 CHAF1B CBX1 SUV39H2 SMARCC2 ELP5 DAXX ZHX2 TLE1 TRIM28 TAF7 PADI1 ASXL3 FBRSL1 ZBTB16 EYA4 ARID5B SAP30 SMARCE1 RPS6KA3 RBBP7 UBE2E1 CTCF DNMT3A PRDM9 SSRP1 SP110 TLK2 PRMT9 BCOR NSD2 TAF6L SYNCRIP SETD2 SETD5 CDK9 KEAP1 MAPKAPK3 SMYD2 YY1 SIRT4 RBP1 GFI1 RAD54L2 SMARCD2 CARM1 VPS72 HDAC4 ATRX BRD7 PDS5A TET3 MBD3 KAT8 SMC1A BABAM2 RING1 TRRAP KANSL3 INO80E FBL SMYD5 LMNA MYO1C SPOP DIDO1 BARD1 SP100 APOBEC3F VRK1 ING2 PRDM11 ARID1B MBD1 PHF21B APEX1 TONSL RNF168 AURKA HMGN2 JADE1 YWHAZ SF3B3 PKM ING4 SFMBT1 SMARCA5 HELLS ID1 CUL4B HCFC2 FOXO1 CHD8 SRRM2 RCOR3 PRDM14 L3MBTL2 SMARCA4 MGA ELP2 PHF13 CHD6 UBN1 BBX MECOM DPF1 BPTF ZFP57 ZMYND8 PPM1G SCML4 PRKCA YWHAB TAF2 MTA1 ING3 WAC UBR5 UIMC1 CIC NIPBL ZNF711 DPF2 TERF2 EYA3 KDM4B FOXP4 PRMT2 PHF10 HDAC2 ARID4A SMARCA1 ERCC6L2 LAS1L TDRKH ZBTB4 ERBB4 CTBP2 ZMYM6 HMG20B BAP1 RUVBL2 EXOSC6 NPM2 TADA2B CXXC1 TDRD3 MBD4 NCOA1 CDK17 DPY30 CBX7 ASXL1 PRDM6 ACTR3B ZBTB24 UBE2D3 HDAC1 ATN1 SF3B1 SATB1 PRKAA2 SMYD4 GADD45A KDM7A CLOCK BAZ1A PATZ1 ATAD2B USP22 USP12 POLE3 STK4 TFF1 UHRF1 TLE2 ACTR8 ZZZ3 WDR82 SUPT3H TTF2 UBR7 IKZF1 PRKAB1 E2F6 EXOSC3 BANF1 TAF8 MLLT6 TFPT KDM8 PRKAG1 PRMT7 LMNB1 TAF5 PRDM12 REST BMAL1 BANF2 RUVBL1 PRKAB2 APOBEC3D SFPQ USP44 MIER3 HNF1A SMARCD3 HCFC1 CHTOP LEO1 CHD9 ARRB1 DDB1 SCMH1 PHF23 EID2 PHF3 UBTF SENP1 NAP1L4 RCOR2
Column: mmc4.xlsx-diffGeneExp-TableS_1_Identification_of_440_CRDGs

Paper: PMC11002600
